Paper: PMC4605239
Source: Rummagene, which extracts columns of genes from supplementary tables. Genes are given as human symbols even where the study used another organism, and not in the table's order.

Column: ijn-10-6355.nxml--Cytokine
Caption: for B-cell proliferation. Whereas lower levels of various cytokines were observed in sulfadiazine group (**Table 2**)  Cytokines levels (pg/mL) for cytokines of innate immunity, adaptive immunity and cytokines of Th17 differentiation and activation of immune cells for immune responses and inflammationIL-1βIL-6IL-18IL-12IL-10IL-15IFN-1αIFN-1βIL-2IL-4IL-5IL-17IL-13IFN-γIL-9GM-CSFIL-7IL-11IL-3TGF-β
Genes (13): IL10 IL11 IL13 IL15 IL17A IL18 IL2 IL3 IL4 IL5 IL6 IL7 IL9
